Paper: PMC10158949
Source: Rummagene, which extracts columns of genes from supplementary tables. Genes are given as human symbols even where the study used another organism, and not in the table's order.

Column: AME2-6-155.nxml--Antibodies
Caption: Total protein lysates were prepared from rat brains as described previously. **2**  Antibodies used in this studyISCA1GAPDHTOM20NDUFA9NDUFS3SDHBAconitase 2UQCRC2COX IVHRP‐conjugated anti‐rabbit IgGHRP‐conjugated anti‐mouse IgGHRP‐conjugated anti‐goat IgG
Genes (7): GAPDH, ISCA1, NDUFA9, NDUFS3, SDHB, TOMM20, UQCRC2
